Paper: PMC11563363
Source: Rummagene, which extracts columns of genes from supplementary tables. Genes are given as human symbols even where the study used another organism, and not in the table's order.

Column: pone.0313425.s001.pdf-2-C
Genes (7): C6 C2 C5 C7 C12orf57 C9 C3

Column: pone.0313425.s001.pdf-2-C_1; pone.0313425.s004.docx-0-Unnamed_1
Genes (8): C7 C6 C5 C12orf57 C9 C4A C3 C2
